Paper: PMC10623736 (part 1 of 2)
Gene lists read by software from the paper's tables and supplementary files (Rummagene). Names were converted to human gene symbols, whatever the organism studied; row order is not kept.

Column: 40246_2023_545_MOESM1_ESM.xlsx-Sheet_1-Unnamed_1
Caption: intron (RI) and complex event (i.e. none of the standard categories above). Of the **1**  Additional file 1: Table S1. Differential alternative splicing events from EventPointer analysis in the Clariom D dataset
Genes (1453): AACS, AAGAB, ABCA6, ABCB6, ABCB8, ABCC1, ABCE1, ABCF3, ABCG2, ABHD11, ABHD12, ABHD14B, ABHD16A, ABHD18, ABL2, ABR, ABRAXAS1, ACAA1, ACAD10, ACAD9, ACADVL, ACAN, ACD, ACER2, ACIN1, ACLY, ACOT8, ACOT9, ACP2, ACSM5, ACTN4, ACTR10, ACTR1A, ACTR3B, ADAMTS13, ADAMTS20, ADAP2, ADARB1, ADCY3, ADGRG6, ADI1, ADIPOR1, ADSL, AFDN, AFF1, AGBL5, AGPAT5, AHCY, AKR1A1, AKR1C3, AKR7A2, AKT1S1, AKT2, ALDH3B2, ALDOA, ALDOC, ALG8, ALG9, ALPK1, AMDHD2, AMER2, AMPD3, ANAPC7, ANK3, ANKRD27, ANKRD28, ANKRD30BL, ANKRD36, ANKRD36C, ANKS1B, ANKZF1, ANLN, ANO10, ANO4, ANO6, ANO7, AP1G2, AP1M1, AP1M2, AP2A2, AP2B1, AP3B1, AP4E1, APBA1, APBB2, APH1B, APOL4, AQP7, ARGLU1, ARHGAP17, ARHGAP40, ARHGAP9, ARHGEF10, ARHGEF12, ARHGEF38, ARHGEF5, ARL5A, ARL6IP4, ARMC9, ARMCX2, ARMH3, ARPC1A, ARSG, ASAH1, ASB1, ASB6, ASB8, ASIC1, ASNS, ASPSCR1, ASS1, ASTN2, ATAD2B, ATF6B, ATG16L1, ATG16L2, ATG4A, ATIC, ATP13A1, ATP2C2, ATP5F1A, ATP5F1D, ATP5PO, ATP6AP1, ATP6V1E2, ATP7B, ATP8B2, ATP9A, ATPAF1, ATPAF2, ATXN7L1, AUNIP, AUP1, AURKB, BABAM1, BABAM2, BACE1, BAG6, BAIAP2, BAZ1A, BAZ2A, BBS9, BCKDK, BCL2L12, BCL7B, BCR, BCS1L, BECN1, BICC1, BIRC6, BLNK, BLTP2, BLVRB, BNIP2, BOD1, BPNT1, BRCA2, BRCC3, BRD8, BRDT, BTBD2, BUB1, BUD13, BUD23, C12orf43, C18orf21, C2, C2CD2, C2CD2L, C2CD3, C2orf76, C3orf18, C5, C5orf63, C6orf136, C6orf89, C8orf33, C8orf76, C9orf78, CA10, CACNA1A, CALB1, CAMK2B, CAMSAP1, CAMTA2, CANT1, CAPN1, CAPN13, CAPN3, CARM1, CASK, CASP6, CASP9, CASTOR2, CATSPERQ, CBFA2T2, CBR4, CBX4, CC2D1A, CCDC14, CCDC148, CCDC159, CCDC180, CCDC57, CCDC59, CCDC62, CCDC7, CCDC91, CCL20, CCNL2, CCNY, CCSER1, CCT6B, CD151, CD163L1, CD247, CD320, CD46, CDC42BPA, CDC50A, CDH1, CDHR5, CDK14, CDK2, CDK5RAP3, CDYL, CELF1, CELSR2, CENPH, CENPN, CENPO, CEP135, CEP192, CEP290, CEP43, CEP85, CEP97, CERS2, CFAP20DC, CFAP44, CFAP54, CFAP70, CGN, CHAF1B, CHCHD2, CHCHD6, CHD1L, CHD9, CHEK2, CHIT1, CHKA, CHN2, CHORDC1, CHRNA2, CHUK, CIAO1, CIAPIN1, CINP, CKMT2, CLASP2, CLCN3, CLCN7, CLDN7, CLEC10A, CLEC16A, CLEC18C, CLEC2D, CLEC7A, CLEC9A, CLHC1, CLIC1, CLNS1A, CLPP, CLSTN3, CLTA, CLTCL1, CMAS, CMTM1, CMTR2, CNDP2, CNKSR1, CNKSR3, CNOT3, CNOT9, CNTLN, COA8, COASY, COBLL1, COG7, COL12A1, COL5A1, COL6A3, COMMD4, COPS6, COPZ1, CORO1B, CPAP, CPLANE1, CPNE2, CPNE3, CRCP, CREB3L2, CREB3L4, CREBBP, CRELD1, CRLF3, CSE1L, CSGALNACT2, CSNK1G2, CTCFL, CTDNEP1, CTNNA1, CTNND2, CUL4B, CXXC1, CXXC5, CYB5R2, CYBC1, CYFIP2, CYP24A1, CYP27B1, CYP2F1, CYP3A43, CYTH1, CYTH2, CZIB, DAB2, DAG1, DALRD3, DAPK1, DARS1, DAXX, DBF4, DCAF11, DCAF17, DCAF5, DCAF8, DCN, DCP1B, DCST1, DCTN1, DCTN2, DCTN3, DDX11, DDX19A, DDX20, DDX23, DDX27, DDX39A, DDX41, DDX46, DDX54, DEAF1, DENND1C, DENND5B, DEUP1, DGKD, DGLUCY, DHDDS, DHODH, DHRS1, DHRS4, DHRS7B, DHTKD1, DHX34, DHX38, DIAPH3, DLAT, DMAP1, DNAAF5, DNAJC2, DNAJC24, DNAJC7, DNM2, DOCK2, DOCK5, DOCK6, DOT1L, DPAGT1, DQX1, DRG1, DRG2, DROSHA, DUS2, DUS3L, DUSP12, DUSP6, DVL2, DXO, DYM, DYNC1LI1, DYNC2I1, DZANK1, E2F4, EARS2, ECE1, ECE2, ECHDC2, ECT2, EGF, EHMT1, EHMT2, EI24, EIF1AD, EIF2B1, EIF2B3, EIF2B5, EIF3A, EIF3H, EIF3L, EIF4A3, EIF4G1, EIF4G3, EIPR1, ELAC2, ELAPOR2, ELL3, EMC10, EMC7, EMD, EML1, ENTR1, EOGT, EOMES, EPB41, EPB41L1, EPB41L5, EPGN, EPHA6, EPPIN, EPS15L1, EPS8L2, EPSTI1, ERICH1, ERVK3-1, ESRRG, ETV3, EVA1B, EVL, EWSR1, EXOSC5, EXOSC7, EYA2, FAM110B, FAM120A, FAM120B, FAM135B, FAM149A, FAM193A, FAM216A, FAM219B, FAM32A, FAM86B2, FANCB, FANCI, FARP2, FARSA, FAS, FAU, FBRSL1, FBXO10, FBXO15, FBXO34, FCRL3, FCSK, FDPS, FHOD1, FIGN, FKBP4, FKBP6, FLAD1, FLCN, FLII, FLOT1, FLOT2, FLVCR2, FMNL1, FN3KRP, FNBP4, FOXP3, FRAS1, FRMD5, FTO, FTSJ3, FUCA2, FUS, FXR1, FXYD5, FYN, G3BP1, GAA, GABARAP, GAK, GALC, GALNT10, GALNTL5, GANAB, GAPDH, GASK1B, GATA2, GATB, GATC, GBP3, GC, GCLM, GDI1, GEMIN6, GFER, GFUS, GGA3, GIGYF2, GINS1, GIT1, GLIS3, GLMN, GLOD4, GLYR1, GMEB1, GMPR2, GNL2, GNL3L, GNPDA1, GNPTG, GOLGA6L4, GOLGA8N, GOLT1A, GOSR2, GOT2, GPAA1, GPAT2, GPATCH4, GPR137, GPR137B, GPS2, GRAMD1B, GRB14, GRB2, GRHL1, GRHL3, GRM7, GRN, GSE1, GTF2H4, GTF3A, GUCA1A, GUCY2D, H2BC11, H4C16, HABP4, HADHB, HAUS6, HDAC4, HDAC6, HEATR1, HEATR4, HECTD2, HEMK1, HERC4, HGS, HILPDA, HJURP, HNRNPA1, HNRNPAB, HNRNPC, HNRNPM, HNRNPR, HOXA4, HOXC9, HPCA, HPN, HPS5, HS3ST3B1, HSCB, HSD17B4, HSDL1, HSF1, HSPBAP1, HTATSF1, HTT, HYKK, HYOU1, IAH1, IFIH1, IFRD2, IFT122, IFT172, IFT38, IKBKE, IKZF2, IL10RA, IL12RB2, IL15, IL18BP, IL33, IL4R, ILF3, INO80, INO80E, INPP5A, INTS10, INTS14, INTS15, INTS8, INTS9, IP6K2, IPO4, IPO9, IQGAP1, IRAG1, IRF2, ISOC2, ITFG2, ITGA11, ITGB3BP, ITPR2, IWS1, IZUMO4, JADE1, JADE2, JMJD8, JRK, JTB, KALRN, KAT2A, KATNIP, KCNC2, KCND3, KCNJ13, KCNK4, KCNQ5, KDM4B, KDM8, KIAA0319L, KICS2, KIF14, KIF15, KIF16B, KIF21A, KIF22, KIF25, KIF4A, KIFC1, KLF3, KLK1, KMT2A, KMT2E, KNOP1, KNTC1, KPNA2, KXD1, L3MBTL3, L3MBTL4, LANCL2, LARGE2, LARP1B, LARP4B, LCLAT1, LCOR, LDHA, LEF1, LGI3, LGMN, LIG1, LIPA, LLGL2, LMAN1L, LMAN2, LMBR1, LMF2, LMNB1, LMO7, LONP1, LOXL1, LPCAT3, LPIN2, LRATD2, LRIG2, LRRK1, LRSAM1, LYRM9, LYST, MAD2L1, MADD, MAEA, MAN1B1, MAP1LC3B, MAP1S, MAP2, MAP2K2, MAP2K7, MAP3K15, MAP4, MAPDA, MAPK8, MAPT, MAST2, MAZ, MCM10, MCM3AP, MCM7, MCM9, MED22, MEF2C, MELK, MESD, MET, METTL22, METTL26, MEX3C, MFSD11, MGAT4B, MGRN1, MIEN1, MIER2, MIMS1, MINK1, MKNK2, MKS1, MLF2, MLH1, MLX, MMEL1, MMS22L, MOGAT2, MORN1, MOSPD3, MPHOSPH8, MPHOSPH9, MPI, MPIG6B, MPPE1, MPZL3, MROH1, MRPL16, MRPL17, MRPL19, MRPL21, MRPL45, MRPL49, MRPL51, MRPL52, MRPL54, MRPL9, MRPS11, MRPS12, MRPS15, MSLN, MSRB2, MTARC1, MTCH2, MTG1, MTHFD1, MTHFD2L, MTLN, MTMR14, MTMR3, MTRFR, MUC16, MUC19, MUS81, MUTYH, MX2, MYBBP1A, MYBL1, MYDGF, MYO10, MYO15A, MYO15B, MYO19, MYO1A, MYO1D, MYO1E, MYO5B, MYO7A, MYOCD, MYSM1, NADSYN1, NAGK, NARS2, NAV3, NAXE, NBEAL2, NBPF3, NBR1, NCAPD2, NCAPG2, NCAPH, NCK2, NCKAP1L, NCSTN, NDEL1, NDUFB2, NDUFS2, NEIL1, NEIL3, NELFCD, NEMF, NENF, NEU4, NF2, NFU1, NIN, NINJ1, NIT2, NLE1, NLRP11, NMRAL1, NOB1, NOD1, NOL8, NOL9, NONO, NOP16, NOPCHAP1, NOS1AP, NOX4, NPDC1, NPRL2, NQO1, NQO2, NR2C2, NSMCE1, NSUN2, NT5C, NT5C2, NT5DC2, NUBP1, NUDCD3, NUDT5, NUDT6, NUMA1, NUP214, NUP93, NUSAP1, NUTF2, NWD1, NXF1, OAT, OAZ3, OCIAD2, ODF2, OGDH, OGFOD2, OGG1, OLFML2B, OR2H1, OR4C3, OR51E2, OS9, OSBP2, OSBPL3, OST4, OTUB1, OXSR1, P2RX4, PABPC4, PACS1, PAFAH1B3, PAGR1, PARK7, PARN, PARP16, PARVB, PCBP4, PCDHB2, PCDHB5, PCGF3, PCK2, PCMT1, PCNT, PCNX1, PCNX3, PCSK6, PCSK7, PCYOX1L, PDCD11, PDCD2, PDCL, PDHA1, PDHX, PDLIM5, PDPK1, PEG10, PEPD, PEX1, PEX11B, PEX5, PFDN2, PFKFB1, PGAP6, PHACTR4, PHF10, PHLPP2, PIAS1, PIAS3, PICALM, PICK1, PIEZO1, PIGG, PIGO, PIGU, PIK3R3, PIKFYVE, PITRM1, PIWIL4, PKM, PKP3, PLA2G4C, PLCB3, PLCD4, PLEKHG1, PLEKHS1, PLK1, PLOD1, PLOD3, PLXNB1, PMM1, PMM2, PNKP, PNLIPRP2, PNN, PNPLA2, PNPLA7, POGLUT1, POLB, POLE, POLE2, POLL, POLR1A, POLR2C, POLR2D, POLR3A, POLR3B, PON3, POU2F1, PPA2, PPIL2, PPIL6, PPM1G, PPP1CC, PPP1R12B, PPP1R8, PPP2R3B, PPP2R5D, PPP3CA, PPP4C, PPP5C, PRDX2, PREB, PRKACA, PRKAR2A, PRKCE, PRKDC, PRLR, PRMT5, PRPF19, PRPF4, PRR14L, PRRC2B, PRRG1, PSAP, PSMC3, PSMC4, PSMC5, PSMD11, PSMD13, PSMD2, PSMD4, PSMD8, PSME3, PSMF1, PSMG4, PTCH1, PTGFRN, PTGR1, PTPN22, PTPN23, PTPN6, PTPN9, PTPRS, PTRH1, PTRH2, PUM1, PUM2, PUS7, PWP2, PXK, PXT1, PXYLP1, QDPR, R3HDM1, RAB13, RAB15, RAB1B, RAB28, RAB3A, RAB3GAP1, RABAC1, RABGGTA, RAD23A, RAD54L, RADIL, RAE1, RAF1, RALA, RALGDS, RANBP10, RANBP3, RAP1GAP2, RASA1, RBBP5, RBL1, RBM10, RBM27, RBM42, RCAN3, RECK, RECQL5, REG1A, REPS1, RETREG3, RFC2, RFC5, RFNG, RFT1, RGS11, RGS3, RHBDF1, RHBDF2, RHEB, RHOC, RHOT2, RICTOR, RIOK3, RIPOR1, RNASEH2C, RNF123, RNF145, RNF146, RNF148, RNF183, RNF216, RNF34, RNF43, RNF7, RNPEP, RPA1, RPE, RPL18, RPP21, RPS6KA1, RPS6KB2, RRM1, RRM2B, RSF1, RTN4IP1, RUNDC1, RUVBL2, RXFP1, S100A13, SAAL1, SAE1, SAFB, SAFB2, SAMD13, SARAF, SARS2, SATB1, SATB2, SCAF4, SCAMP2, SCAMP3, SCAP, SCAPER, SCGN, SCIN, SDC2, SDCBP, SEC11A, SEC16B, SEC24C, SEC31A, SEC31B, SECISBP2L, SEL1L3, SEMA4A, SEPTIN11, SEPTIN6, SEPTIN8, SERGEF, SERINC4, SERPINA2, SETDB1, SF1, SF3A1, SF3B3, SFT2D1, SFXN1, SFXN2, SFXN4, SGCA, SGK2, SGSM2, SGSM3, SH2D4A, SHMT2, SHROOM1, SIGLEC15, SIGMAR1, SIK3, SIRT7, SIVA1, SKIC2, SLC16A5, SLC18A1, SLC19A2, SLC22A23, SLC25A19, SLC25A6, SLC30A5, SLC35G1, SLC37A3, SLC39A9, SLC3A1, SLC43A1, SLC47A1, SLC4A10, SLC4A2, SLC5A11, SLC5A2, SLC5A6, SLC6A13, SLC6A8, SLC8B1, SLC9A7, SLC9D1, SLFN12, SLK, SMAD1, SMAD3, SMAP1, SMARCA4, SMARCAL1, SMARCC2, SMARCD1, SMC1A, SMIM22, SMPD1, SMPD4, SMPDL3B, SMR3B, SMUG1, SMURF1, SNRPA, SNX13, SNX14, SORBS2, SOX5, SP140, SPAG9, SPATA21, SPATS2, SPC24, SPCS1, SPDEF, SPDYE16, SPDYE3, SPEF2, SPG11, SPG7, SPICE1, SPINT2, SPOUT1, SPRING1, SPSB3, SRGAP1, SRP68, SRPRA, SRRM2, SRRT, SRSF5, SSR4, SSRP1, ST7L, STAMBPL1, STARD10, STAT2, STK17A, STK32A, STK36, STRADA, STRADB, STT3B, STUB1, STX16, STX18, STX1A, SUCLG1, SUGP1, SUN1, SUPT16H, SUPT20H, SUPV3L1, SURF1, SYNE1, SYNE2, SYNGR2, SYPL1, SYT1, SYTL1, SYTL2, TAF2, TAF4, TAF4B, TAMM41, TANC2, TBC1D1, TBC1D19, TBC1D20, TBC1D22A, TBC1D30, TBC1D7, TBCD, TBL2, TCEA2, TCF25, TCF7L2, TCOF1, TCP11L1, TCTA, TCTN1, TCTN2, TCTN3, TDG, TDP1, TENT4A, TEP1, TERF2, TFCP2, TGFB3, TGIF1, TGS1, THAP6, THG1L, THOC3, THOP1, THTPA, TIMM10, TIMM44, TK1, TK2, TKT, TLE6, TLR4, TM4SF1, TM7SF2, TMC4, TMCC1, TMED3, TMEM120A, TMEM120B, TMEM131L, TMEM135, TMEM147, TMEM164, TMEM168, TMEM170A, TMEM184A, TMEM184B, TMEM208, TMEM214, TMEM259, TMEM260, TMEM268, TMEM273, TMEM54, TMEM63B, TMEM64, TMEM71, TMEM9, TMTC1, TMTC4, TMUB2, TMX1, TMX3, TNFRSF18, TNK2, TNKS, TOM1, TOP2A, TP53, TP53BP2, TPK1, TPM1, TPO, TPP1, TRAF3, TRAF7, TRAFD1, TRAK1, TRAM1, TRAP1, TRAPPC10, TRAPPC2L, TRAPPC9, TRIM28, TRIM3, TRIM31, TRIM68, TRIP13, TRIQK, TRIT1, TRPC4, TRPM4, TRUB2, TSC2, TSEN15, TSEN2, TSLIG1, TSPAN1, TSPAN14, TSPAN19, TSPAN33, TSR1, TTC31, TTC32, TTLL1, TTLL4, TTLL5, TTLL7, TUBA1B, TUBA1C, TUBA4A, TUBAL3, TUBB2B, TUBB8, TUBGCP3, TUFT1, TULP3, TXNL1, TYSND1, UBE2K, UBIAD1, UBN2, UBR4, UBR5, UBXN1, UCHL5, UGP2, UMPS, UNC45A, UQCRC1, USP10, USP20, USP22, USP24, USP30, USP36, USP49, USP53, USP54, UTP25, UTP4, UTS2B, UXT, VAC14, VAMP2, VAPA, VARS1, VAV2, VAV3, VCPKMT, VIPAS39, VIPR1, VLDLR, VPS13D, VPS25, VPS28, VPS35L, WARS1, WASHC2C, WDPCP, WDR19, WDR62, WDR70, WDR81, WDR87, WNK1, WRAP73, XAB2, XKR9, XPO6, XRCC1, XRCC5, XRRA1, YEATS2, YIF1B, YPEL1, ZACN, ZBTB25, ZC3H18, ZC3H4, ZC3H7A, ZDHHC21, ZDHHC23, ZDHHC3, ZEB2, ZFAND2A, ZFAND2B, ZFAND3, ZFYVE19, ZFYVE27, ZMAT3, ZMIZ1, ZMYND8, ZNF160, ZNF236, ZNF268, ZNF346, ZNF37A, ZNF384, ZNF418, ZNF425, ZNF480, ZNF491, ZNF496, ZNF502, ZNF556, ZNF573, ZNF586, ZNF589, ZNF593, ZNF596, ZNF618, ZNF652, ZNF664, ZNF689, ZNF692, ZNF713, ZNF717, ZNF75A, ZNF827, ZNF852, ZNG1B, ZNRD2, ZNRF2, ZSCAN21, ZSCAN5A, ZSWIM8, ZW10, ZWINT, ZXDC, ZZEF1

Column: 40246_2023_545_MOESM5_ESM.xlsx-A_Common_Clariom_TCGA-Unnamed_1
Caption: 1 alternative first exon event, 3 cassette exon events, 4 retained intron events, and **5**  Additional file 5: Table S5. Overlapping events among the cohorts.(a) Overlapping differentially expressed alternative spicing events between the Clariom D and TCGA-PRAD datasets. TCGA: The Cancer Genome Atlas; PRAD: prostate adenocarcinoma. (b) Overlapping differentially expressed alternative spicing events between the Clariom D and PRJEB2449 datasets. (c) Overlapping differentially expressed alternative spicing events across the Clariom D, TCGA-PRAD and PRJEB2449 datasets. TCGA: The Cancer Genome Atlas; PRAD: prostate adenocarcinoma. (d) Overlapping differentially expressed alternative spicing events observed between the TCGA-PRAD and PRJEB2449 datasets. TCGA: The Cancer Genome Atlas; PRAD: prostate adenocarcinoma
Genes (13): CDC42BPA, EARS2, ECE2, MTMR14, PDCD2, PSMD8, SLC25A19, SMAP1, TGIF1, TMUB2, TTC31, TTLL5, ZWINT

Column: 40246_2023_545_MOESM5_ESM.xlsx-B_Common_Clariom_PRJEB2449-Unnamed_1; 40246_2023_545_MOESM5_ESM.xlsx-B_Common_Clariom_PRJEB2449-Unnamed_7; 40246_2023_545_MOESM5_ESM.xlsx-B_Common_Clariom_PRJEB2449-Unnamed_8
Genes (16): ARGLU1, ATP13A1, CERS2, CPNE2, DCTN1, DDX23, DOCK6, EIF2B5, GPS2, GTF2H4, IFT172, NAGK, PSMD4, SEC24C, SGSM3, ZWINT

Column: 40246_2023_545_MOESM5_ESM.xlsx-D_Common_twoRNA-seq-Unnamed_1
Genes (131): ACAA1, ADAM15, ADCY4, ALS2CL, ANKRD49, ARL2, ATXN2L, BBS1, BPGM, CALCOCO2, CANT1, CCNDBP1, CDK10, CHD6, CIRBP, CMTM7, CREB3L4, CRELD1, CTNNB1, CYP3A5, CYP4F12, DALRD3, DPAGT1, DRG2, ELMOD3, FADS3, FASTK, FES, FXYD3, GDAP1, GGA3, GMPPA, GMPR2, GSS, GSTK1, HAUS5, HDAC10, HDAC6, HEMK1, HNRNPA2B1, HNRNPDL, HSH2D, ILK, INTS3, IP6K2, IRF3, IRF7, JTB, KAT8, KIAA1217, KLC1, KLHDC2, KLHL21, KTN1, LIN37, LYRM9, MCM7, MED17, METTL17, METTL3, MRPL55, MTFR1L, NAPEPLD, NDUFS2, NECAB3, NFATC4, NMRAL1, NPNT, NPRL2, NSMF, NUP62, NXF1, ORMDL1, OS9, PABPN1, PCSK7, PDE9A, PDLIM7, PFKM, PIGF, PIGO, PLD2, POMGNT1, PSME1, PTOV1, PTS, QTRT1, RANBP1, RANBP3, RBM6, RBMX, RELA, RELL2, RPS24, RPS9, SCRN2, SEC24C, SF1, SGSM3, SMARCD3, SPATA20, SRSF2, SRSF4, SRSF5, SRSF7, SSH3, SUGP2, SUPT7L, TAB3, TAF1C, TEFM, TMEM126B, TMEM138, TMEM91, TRIP10, TRPM8, TTLL3, TXNRD2, UBXN4, UCKL1, UNC119, VAMP1, VPS28, WDR11, WDR13, WDR6, ZC3H11A, ZMYM2, ZNF154, ZNF561, ZWINT

Column: 40246_2023_545_MOESM5_ESM.xlsx-D_Common_twoRNA-seq-Unnamed_8; 40246_2023_545_MOESM5_ESM.xlsx-D_Common_twoRNA-seq-Unnamed_9
Genes (130): ACAA1, ADAM15, ADCY4, ALS2CL, ANKRD49, ARL2, ATXN2L, BBS1, BPGM, CALCOCO2, CANT1, CCNDBP1, CDK10, CHD6, CIRBP, CMTM7, CREB3L4, CRELD1, CTNNB1, CYP3A5, CYP4F12, DALRD3, DPAGT1, DRG2, ELMOD3, FADS3, FASTK, FES, FXYD3, GDAP1, GGA3, GMPPA, GMPR2, GSS, GSTK1, HAUS5, HDAC10, HDAC6, HEMK1, HNRNPA2B1, HNRNPDL, HSH2D, ILK, INTS3, IP6K2, IRF3, IRF7, JTB, KAT8, KIAA1217, KLC1, KLHDC2, KLHL21, KTN1, LIN37, LYRM9, MCM7, MED17, METTL17, METTL3, MRPL55, NAPEPLD, NDUFS2, NECAB3, NFATC4, NMRAL1, NPNT, NPRL2, NSMF, NUP62, NXF1, ORMDL1, OS9, PABPN1, PCSK7, PDE9A, PDLIM7, PFKM, PIGF, PIGO, PLD2, POMGNT1, PSME1, PTOV1, PTS, QTRT1, RANBP1, RANBP3, RBM6, RBMX, RELA, RELL2, RPS24, RPS9, SCRN2, SEC24C, SF1, SGSM3, SMARCD3, SPATA20, SRSF2, SRSF4, SRSF5, SRSF7, SSH3, SUGP2, SUPT7L, TAB3, TAF1C, TEFM, TMEM126B, TMEM138, TMEM91, TRIP10, TRPM8, TTLL3, TXNRD2, UBXN4, UCKL1, UNC119, VAMP1, VPS28, WDR11, WDR13, WDR6, ZC3H11A, ZMYM2, ZNF154, ZNF561, ZWINT

Column: 40246_2023_545_MOESM6_ESM.xlsx-A_Limma-Voom_results_of_SFs-Unnamed_1; 40246_2023_545_MOESM6_ESM.xlsx-A_Limma-Voom_results_of_SFs-Unnamed_2
Caption: be differentially expressed between normal and tumour PCa samples via Limma-Voom analysis (Additional file **6**)  Additional file 6: Table S6. Differentially expressed splicing factors and prognostic alternative splicing events. (a) Results of the differential gene expression analysis of the splicing factors in the TCCGA-PRAD dataset. TCGA: The Cancer Genome Atlas; PRAD: prostate adenocarcinoma; logFC: log2 transformed fold change; AveExpr: average expression (log2-transformed) for the gene over all samples; t: moderated t-statistic; P.Value: raw p-value; adj.P.Val:adjusted p-value using Benjamini-Hochberg (BH) approach; B: log-odds. (b) Results of the univariate Cox regression analysis of the biochemical recurrence-free survival (BCRFS)-associated events in the TCGA-PRAD datasets. TCGA: The Cancer Genome Atlas; PRAD: prostate adenocarcinoma; z: the values of the Wald statistic; HR: hazard ratio of the event; HR.95L: the lower limit of 95% confidence interval; HR.95H: the upper limit of the 95% confidence interval; p: p-values obtained from the likelihood ratio test
Genes (62): CELF1, CELF2, DAZAP1, ELAVL1, ELAVL2, ELAVL3, ELAVL4, ESRP1, ESRP2, FMR1, HNRNPA0, HNRNPA1, HNRNPA2B1, HNRNPA3, HNRNPC, HNRNPD, HNRNPDL, HNRNPF, HNRNPH1, HNRNPH2, HNRNPH3, HNRNPK, HNRNPL, HNRNPLL, HNRNPM, HNRNPU, KHDRBS1, KHDRBS2, KHDRBS3, KHSRP, MBNL1, NOVA1, NOVA2, PTBP1, PTBP2, QKI, RBFOX1, RBFOX2, RBM25, RBM4, RBM5, RBMX, SF1, SF3B1, SFPQ, SRP54, SRRM1, SRSF1, SRSF10, SRSF2, SRSF3, SRSF4, SRSF5, SRSF6, SRSF7, SRSF9, SYNCRIP, TARDBP, TIA1, TIAL1, YBX1, ZRANB2

Column: 40246_2023_545_MOESM2_ESM.xlsx-cancermine_genelist_results-2-Additional_file_2_Table_S2_CancerMine_results
Caption: with a gene name. These comprise 515 MEs in 464 genes, 3765 A3SSs in 3**2**  Additional file 2:Table S2. CancerMine results
Genes (504): ABCC1, ABCG2, ABHD11, ABL2, ABR, ACIN1, ACLY, ACTN4, ADAMTS20, ADARB1, ADCY3, ADI1, ADSL, AFF1, AKR1C3, AKT1S1, AKT2, ALDOA, ALDOC, ALPK1, ANKRD28, ANLN, ARHGAP17, ARHGEF10, ARHGEF12, ARHGEF5, ARPC1A, ASAH1, ASNS, ASPSCR1, ASS1, ATF6B, ATIC, ATP2C2, ATP6AP1, ATP7B, ATXN7L1, AURKB, BBS9, BCL2L12, BCL7B, BCR, BCS1L, BECN1, BLNK, BLTP2, BRCA2, BRCC3, BRDT, BUB1, C8orf76, CA10, CACNA1A, CALB1, CAMK2B, CANT1, CAPN1, CARM1, CASK, CBX4, CCDC7, CD151, CD46, CDC50A, CDH1, CDK14, CDK2, CDK5RAP3, CDYL, CELF1, CENPH, CENPN, CERS2, CHD1L, CHD9, CHEK2, CHKA, CHORDC1, CHUK, CIAPIN1, CLCN3, CLDN7, CLIC1, CNDP2, CNKSR1, CNOT3, COL12A1, COL5A1, COL6A3, COPS6, COPZ1, CPNE3, CREBBP, CSE1L, CTCFL, CTNNA1, CUL4B, CXXC1, CXXC5, CYB5R2, CYFIP2, CYP24A1, DAB2, DAPK1, DAXX, DCN, DDX20, DDX23, DDX41, DDX46, DDX54, DHODH, DHRS4, DIAPH3, DMAP1, DNAJC2, DNM2, DOT1L, DRG1, DROSHA, DUSP6, E2F4, ECT2, EGF, EHMT1, EHMT2, EI24, EIF3A, EIF3H, EIF4A3, ELAC2, EOMES, EPB41, EPB41L1, EPB41L5, EPSTI1, ESRRG, ETV3, EWSR1, EYA2, FAM110B, FAM135B, FANCI, FAS, FBXO10, FDPS, FIGN, FKBP4, FLCN, FLII, FLVCR2, FMNL1, FOXP3, FTO, FUS, FXR1, FYN, G3BP1, GABARAP, GALC, GALNT10, GANAB, GAPDH, GATA2, GIT1, GLIS3, GNL2, GPAA1, GPR137, GPS2, GRB2, GRHL1, GRHL3, GRN, GSE1, HABP4, HDAC4, HDAC6, HECTD2, HERC4, HGS, HILPDA, HJURP, HNRNPA1, HNRNPC, HOXA4, HOXC9, HPN, HSCB, HSD17B4, HSF1, HTT, HYOU1, IKBKE, IKZF2, IL15, IL33, ILF3, INO80, IP6K2, IQGAP1, IRF2, ITGA11, ITGB3BP, ITPR2, JADE1, JMJD8, JTB, KAT2A, KDM4B, KDM8, KIF14, KIF15, KIF22, KIF4A, KIFC1, KLF3, KMT2A, KNTC1, KPNA2, L3MBTL4, LARP4B, LCOR, LDHA, LEF1, LGMN, LIPA, LMNB1, LMO7, LOXL1, LPCAT3, LRIG2, MAD2L1, MADD, MAEA, MAP1LC3B, MAP2K2, MAP2K7, MAPK8, MAPT, MAZ, MCM10, MCM3AP, MCM7, MEF2C, MELK, MET, MEX3C, MIEN1, MKNK2, MLF2, MLH1, MMS22L, MPHOSPH8, MPHOSPH9, MPI, MPPE1, MPZL3, MSLN, MTHFD1, MTMR14, MUC16, MUS81, MX2, MYBBP1A, MYBL1, MYO10, MYO1A, MYOCD, MYSM1, NAV3, NCAPG2, NCAPH, NCSTN, NEIL3, NELFCD, NEMF, NF2, NIN, NIT2, NOB1, NOD1, NONO, NOS1AP, NOX4, NPDC1, NPRL2, NQO1, NR2C2, NSUN2, NT5C2, NT5DC2, NUP214, NUP93, NUSAP1, NUTF2, OGDH, OGG1, OLFML2B, OS9, OSBPL3, OTUB1, PACS1, PAFAH1B3, PARK7, PARVB, PCK2, PCMT1, PCSK7, PDCD2, PDLIM5, PEG10, PFDN2, PHF10, PHLPP2, PIAS1, PIAS3, PICALM, PIEZO1, PIGU, PIK3R3, PITRM1, PIWIL4, PKM, PKP3, PLEKHS1, PLK1, PLOD1, PLOD3, PLXNB1, PMM2, PNN, PNPLA2, POGLUT1, PON3, POU2F1, PPP2R3B, PPP3CA, PPP4C, PPP5C, PRDX2, PRKACA, PRKCE, PRKDC, PRLR, PRMT5, PSAP, PSME3, PTCH1, PTGR1, PTPN23, PTPN6, PTPN9, PTPRS, PTRH2, PUM1, PUM2, RAB1B, RAB3A, RAF1, RALA, RALGDS, RASA1, RBBP5, RBL1, RBM10, RECK, RECQL5, RFC2, RFC5, RHBDF1, RHEB, RHOC, RICTOR, RIOK3, RNF123, RNF43, RPA1, RPS6KA1, RRM1, RRM2B, RSF1, RUVBL2, SAAL1, SAFB, SATB1, SATB2, SCAMP3, SDC2, SDCBP, SEC31A, SETDB1, SF1, SF3B3, SGK2, SHMT2, SIGMAR1, SIK3, SIRT7, SIVA1, SMAD1, SMAD3, SMARCA4, SMARCC2, SMARCD1, SMC1A, SMUG1, SMURF1, SNRPA, SORBS2, SOX5, SPAG9, SPC24, SPDEF, SPINT2, SRRT, SRSF5, SSRP1, ST7L, STAMBPL1, STK17A, STUB1, SYNE1, SYT1, TAF2, TAF4B, TBC1D7, TCF25, TCF7L2, TCOF1, TCTN1, TDG, TEP1, TFCP2, TGIF1, TK1, TKT, TLR4, TM4SF1, TM7SF2, TMED3, TMEM135, TMEM168, TMEM71, TMX1, TNFRSF18, TNK2, TNKS, TOP2A, TP53, TP53BP2, TPK1, TPM1, TPO, TRAF3, TRAF7, TRAP1, TRAPPC10, TRIM28, TRIM3, TRIM31, TRIM68, TRIP13, TRIT1, TRPC4, TRPM4, TSC2, TSPAN1, TUBA1C, TXNL1, UBE2K, UBIAD1, UBR5, UQCRC1, USP10, USP20, USP22, USP36, USP49, USP53, USP54, UXT, VAC14, VAPA, VAV2, VAV3, VIPR1, VLDLR, WDPCP, WDR62, WNK1, XRCC1, XRCC5, YEATS2, ZDHHC3, ZEB2, ZMAT3, ZMIZ1, ZMYND8, ZNF268, ZNF346, ZNF384, ZNF652, ZWINT

Column: 40246_2023_Article_545.nxml--Gene_name
Caption: with a gene name. These comprise 515 MEs in 464 genes, 3765 A3SSs in 3**2**  Top 10 up-regulated and down-regulated alternative splicing events in the Clariom D datasetUNC45AHIST1H2BJCANT1ZNF692TSPAN1FRAS1TM7SF2MAD2L1TRAP1UBXN1GSTA7PABCA17PYPEL1SLC6A8C9orf91NEIL3CDK5RAP3RABGGTANCSTNGPAA1
Genes (18): CANT1, CDK5RAP3, FRAS1, GPAA1, H2BC11, MAD2L1, NCSTN, NEIL3, RABGGTA, SLC6A8, TM7SF2, TMEM268, TRAP1, TSPAN1, UBXN1, UNC45A, YPEL1, ZNF692

Column: 40246_2023_545_MOESM4_ESM.xlsx-B_A3SS_sigEvents-Unnamed_1
Caption: The splicing patterns of PCa in PRJEB2**4**  Additional file 4: Table S4. rMATS results for PRJEB2449 cohort. (a) A summary of the total number of events, significant annotated splicing events, and their associated parent genes as identified using rMATS in the PRJEB2449 dataset. rMATS: Replicate Multivariate Analysis of Transcript Splicing. (b) rMATS output for significant alternative 3′ splice site (A3SS) events. rMATS: Replicate Multivariate Analysis of Transcript Splicing. (c) rMATS output for significant alternative 5′ splice site (A5SS) events. rMATS: Replicate Multivariate Analysis of Transcript Splicing. (d) rMATS output for significant mutually exclusive exons (MXE) events. rMATS: Replicate Multivariate Analysis of Transcript Splicing. (e) rMATS output for significant retained intron (RI) events. rMATS: Replicate Multivariate Analysis of Transcript Splicing. (f) rMATS output for significant skipped exon (SE) events. rMATS: Replicate Multivariate Analysis of Transcript Splicing
Genes (358): AARSD1, ABCD4, ACAD11, ACAD9, ACADVL, ACBD4, ACCS, ACO2, ACP5, ACTB, ACTG1, ACTG2, ACTN1, ADAM15, ADAMTSL2, ADSS1, AIFM1, AKAP8L, ALDH2, AMD1, ANAPC2, ANAPC7, ANKRD13D, ANKRD16, ANKRD54, ANPEP, ARFGAP1, ARFGEF2, ARHGEF38, ARL16, ARMCX6, ASAP3, ASL, ATAT1, ATF3, ATG2A, ATP10D, ATP5PO, ATP6AP1, ATP6V0A1, ATXN2, BAP1, BAZ1A, BBS2, BPHL, BTN3A2, BUD23, C1orf174, C4orf36, CALM3, CAMKK2, CCDC159, CCDC9, CCL4L2, CCNL2, CD177, CD40, CD63, CD74, CDC42, CDK16, CENPT, CEP290, CHKB, CHMP1A, CIB1, CIPC, CLK2, COG4, COMMD4, COQ9, CORO1B, CPNE1, CRACR2B, CREB3L4, CRELD1, CRYZL1, CSDE1, CTBP1, CTDSP2, CTPS1, CTSA, CTSF, CTSH, CUEDC1, CYB5R1, CYBC1, CYP4F12, DDIT3, DDX39B, DDX41, DDX5, DDX60, DENND1C, DGKZ, DHPS, DIS3L, DLGAP4, DNPEP, DOCK5, DPM1, DYNC1I1, DYNLRB2, DYRK1B, EBF4, ECHDC2, EEF1D, EGLN1, EIF4B, ELN, EPHX1, EPN3, ERCC1, ERGIC1, ESYT2, EVL, EXOSC2, EXOSC8, FAAH, FAM3A, FBP1, FBXO11, FIP1L1, FLNA, FLOT1, FTH1, FXYD3, FYRD1, GAA, GAK, GALT, GARNL3, GCAT, GGT1, GIGYF1, GLI4, GPAA1, GPRASP2, GRIPAP1, GSS, GSTM4, GSTZ1, GUK1, HDAC5, HDAC8, HDGFL2, HECTD4, HNRNPA2B1, HSPB1, HTD2, IDH3A, IFT122, IFT172, INPPL1, INTS11, INVS, IP6K2, IRF9, IRX4, IVD, KDM5B, KDM5D, KDM6A, KLC4, KLHL36, KLK11, KLK2, KLK3, KMT2B, KRTCAP2, KTN1, LAS1L, LDLR, LDLRAD4, LETM1, LRRC75B, LST1, LTBP3, LUC7L3, MAN1B1, MARK3, MBNL1, MED15, MED24, MELTF, MFGE8, MOV10, MPPE1, MPV17L2, MRPL48, MRTO4, MSL1, MSMB, MTFR1L, MYO1C, NACA, NAPRT, NDRG1, NDUFA10, NDUFS2, NDUFS8, NMRAL1, NONO, NOP56, NOSIP, NPHP3, NPM1, NPTN, NR4A1, NSFL1C, NT5DC1, NUCB1, NUP188, OPLAH, ORC2, OS9, OXA1L, P4HB, PABPC1L, PAXX, PCBP2, PCNX4, PDLIM7, PFDN5, PHB2, PIGO, PKD2, PKNOX1, PLA2G4C, POLR2F, POMGNT1, PPIL2, PPP2CB, PPP4C, PRDM8, PRDX2, PRKACA, PRKAG1, PSMA7, PSMC5, PTGES3L-AARSD1, PTGS2, PTPN6, PYROXD2, RAB34, RABGGTA, RAF1, RALGDS, RALGPS1, RANBP3, RAP1GAP, RBM23, RBM25, REC8, RELA, RHBDF1, RIPK1, RNF181, RNF32, RNF40, RPL10A, RPL35A, RPS15A, RPS18, RPS20, RPS6KA1, RPS9, RSAD1, RSRP1, RYR3, SANBR, SAT2, SBF1, SCRN2, SCYL1, SEL1L3, SEMA4A, SEPTIN2, SET, SETD4, SF1, SGSH, SGSM3, SH3GLB2, SHKBP1, SKIC8, SLAMF8, SLC14A1, SLC2A10, SLC44A1, SLC44A4, SLC4A2, SLC7A8, SMARCC2, SMTN, SNRNP25, SNX14, SORBS1, SORL1, SPDEF, SQSTM1, SRSF5, SSR2, STAB1, STAT1, STAT6, STT3A, SUGP2, SUPT7L, SYS1, SYVN1, TAF15, TAF6L, TBL2, TCEA3, TCF25, TCIRG1, TECR, THAP3, TIMM44, TLE5, TMBIM4, TMEM138, TMEM176B, TMEM91, TMUB1, TNRC6C, TPP1, TPT1, TRIM26, TRIP10, TRPM8, TSEN2, TUBGCP2, TXNIP, TYMP, UBALD1, UBE2I, UHRF2, UPF3A, USF2, USP36, UXT, VAMP1, VPS51, WDR13, WDR45, WDR77, WSB1, XPC, ZC3H12A, ZDHHC1, ZNF107, ZNF236, ZNF385B, ZNF559, ZNF561, ZNF7
